Source: Rummagene, which extracts columns of genes from supplementary tables. Genes are given as human symbols even where the study used another organism, and not in the table's order.

Genes (407): IL13, SAA2, UPP1, NOX1, TFEC, CXCR5, EGR1, IL9, KRT5, GCLM, EBI3, DIO2, B2M, CCL28, YY1, ALOX12, CD48, AGT, TWIST1, CCL15, VPS53, ORM1, SENP2, ABCA1, FSTL3, HPSE, RIPK2, ICOS, BCL2L1, FGF8, S100A4, CD209, CHI3L1, MMP3, AQP4, DUSP1, AGER, SERPINA1, CALCB, TACR1, PTGDS, TIFA, CD274, STAT5A, SERPINB1, SPP1, BAX, SERPINA2, ADH1A, CXCL9, F11R, CD3G, IL17A, TP53, FAS, RACK1, TAPBP, INHBA, LCN2, SCNN1A, CCL22, PGK1, GSTP1, AICDA, ABCB1, CCR5, NFKBIA, PDYN, HAS1, NGF, KCNN2, G6PD, F3, DEFB4A, FTH1, NLRP2, MYC, CXCL8, UBE2M, CXCL5, CCND2, SLC3A2, C3, LTF, BDKRB1, PIGF, TNFSF10, IL2, SELP, CXCL11, AR, BMP2, MBP, CYP7B1, LBP, CLDN2, EGFR, C4A, TNFRSF1B, TRAF1, PRL, HMGN1, CTSB, ATP1A2, GJB1, GCNT1, ENO2, SLC16A1, CCL19, EDN1, CXCL6, LTA, SOD1, OPRM1, CD44, APOBEC2, UPK1B, VCAM1, PLCD1, CXCL10, XDH, IL1RN, DCTN4, IL11, GRIN2A, ELF3, PDE7A, HBE1, TREM1, PSME2, BACE1, TICAM1, PTX3, TLR9, CD86, TFPI2, PTGIS, ERVW-1, NFKB2, PENK, PSME1, CDX1, GADD45B, NRG1, BTK, MTHFR, IRF7, OPN1SW, MADCAM1, TLR2, E2F3, IFNB1, UCP2, SH3BGRL, DMP1, IL15, PPP5C, ABCG8, CRP, PRKACA, IRF2, CD80, ADAM19, CDKN1A, CEBPD, WT1, SLC11A2, IDO1, FCER2, LAMB2, HOXA9, IL23A, PTAFR, ABCB4, EPHA1, TNFAIP2, IER3, PGR, CDK6, SPATA19, FABP6, ASPH, IL32, PTEN, ABCG5, CCND1, GRIN1, SAT1, BCL2L11, HSP90AA1, F8, TRAF2, TNFRSF9, PLAU, TNFSF13B, RAG1, TAP1, SAA1, AHCTF1, PSMB9, ICAM1, GUCY1A2, TGM2, APOD, HSD17B8, PYCARD, KRT15, MT3, CD40LG, REV3L, PTPN1, HMOX1, CYP19A1, TNFRSF4, SELENOS, HSD11B2, CALCA, TNIP1, CCL5, IFNG, PPARGC1B, NFKBIE, IGFBP2, S100A6, POMC, TRPC1, TNC, APOC3, ABCC6, BDNF, CCL4, PIM1, SELE, CYP27B1, HAMP, ZNF366, SLC6A6, EPO, PDGFB, PTPN13, KLF10, UGGT1, BMP4, SDC4, NR4A2, HBZ, VEGFC, ARFRP1, ST8SIA1, IL27, RELB, DPYD, CXCR2, CCL23, C4BPA, OLR1, SUPV3L1, BGN, GBP1, NCAM1, PTGES, TFF3, DNASE1L2, PLK3, CYP2E1, CREB3, ADRA2B, WNT10B, SERPINE2, BCL2A1, NPY1R, OXTR, PTHLH, CAV1, ADORA2A, PAFAH2, CSF3, HLA-G, MMP9, MYB, CIDEA, IRF1, RBBP4, GRM2, HGF, KRT6B, KCNK5, NOD2, BNIP3, TNIP3, IGFBP1, CFB, ERBB2, JUNB, IER2, CCR7, CCL1, TNF, MYLK, ST6GAL1, TGM1, KDM6B, CR2, PAX8, LEF1, CD38, GNAI2, G6PC1, GATA3, NFKBIZ, GZMB, CASP4, CXCL1, CCL20, CSF1, PRF1, APOE, RAG2, NQO1, PGLYRP1, TNFSF15, REL, TF, SERPINA3, TNFAIP3, CSF2, AFP, BLNK, NUAK2, XIAP, PIK3CA, LIPG, AMACR, TRB, ADORA1, NFKB1, KISS1, ANGPT1, PTGS2, BCL2, IL6, NOS2, KITLG, LGALS3, VIM, FASLG, CCL2, OPRD1, THBS1, GAD1, BRCA2, MMP1, IFI44L, MUC2, IRF4, IL12B, NR3C1, C2CD4A, IL12A, BCL3, FOS, KRT3, COL1A2, IL10, LYZ, GNRH2, THBS2, FN1, NOS1, IL1A, CCL17, TERT, CXCL3, CD40, CCL3, AMH, ABCB9, SOD2, FCGRT, MDK, ENG, GCLC, ASS1, BMI1, SOX9, HLA-B, ALOX5, SKP2, MAP4K1, MX1, PRKCD, CD83, KLK3, PTS, S100A10, CTSL, CCND3, AKR1C1, MYOZ1, CFLAR, LTB, IL1B, SPI1, IL2RA, HIF1A, SNAI1, ART1
Column: 13059_2021_2340_MOESM8_ESM.xlsx-Foglio1-NFKB_signature
Caption: “SASP” [57], and “RIS upregulated genes” gene sets are listed in the additional file **8**  Additional file 8: Supplementary Table S7/List of the genes belonging to the NFκβ, SASP and RIS signatures analyzed in this manuscript

Genes (66): RPS6KA5, CCL8, CD55, TIMP2, CCL1, IGFBP6, TGFB1, IGF1, PLAUR, CSF2RB, PECAM1, ETS2, FAS, IGFBP2, JUN, GEM, BMP6, PTGES, IL15, AREG, IGFBP7, IL1A, IQGAP2, FGF7, CCL2, VEGFC, IL6, ANG, CCL26, FGF2, ITPKA, AXL, MMP10, GDF15, CCL7, IL13, CCL13, ICAM3, TNFRSF11B, MMP2, IL1B, HGF, CCL3, PIGF, VEGFA, GMFG, NAP1L4, ICAM1, IGFBP1, NRG1, EREG, MMP1, CSF2, EGFR, INHBA, CD9, MMP3, CXCL1, ITGA2, MIF, CXCL5, IL7, BMP2, CCL16, IGF2R, WNT2
Column: 13059_2021_2340_MOESM8_ESM.xlsx-Foglio1-SASP_signature

Genes (105): FOLR3, MT1X, IRAK2, IL1A, ANGPTL4, CST4, NFKBIZ, COXFA4L3, RAB31, SERPIND1, CTSK, BPGM, TFPI2, CCL3L3, NTSR1, ACP5, AKR1B1, KYNU, SCG5, MMP10, CXCL10, TAGLN3, MX1, SLC2A6, SLC16A6, IL1B, CXCL5, SP140, SLC11A2, SERPINB2, QPCT, TCIM, CCL20, SERPINB4, KCNJ15, NDP, IL11, CXCL1, CYP26B1, NRG1, LIF, CST1, GPR68, NUDT14, TRIB1, SLC6A15, CEBPD, HSD17B14, STEAP1, SAT1, ODC1, SERPINA9, CXCL8, TNFAIP3, LCE2A, JUP, COL10A1, MMP3, HEY1, OAF, IL24, CXCL2, GFPT2, DIO2, IER3, GK, ZC3H12A, NINJ1, PTGS2, NAMPT, PDE4B, DUSP6, MMP1, TRAF3IP2, CSF3, OTUB2, RAC2, SOD2, SLC20A1, CCL3, SLC25A37, BMP2, STX3, MME, TSC22D1, H2AC18, SLC18B1, SQOR, IL6, GDF15, CA12, CSF2, CD163L1, CXCL6, WNT7B, IL1RAPL1, CYGB, INSIG1, LPXN, FOXQ1, H2AC20, PAPPA, ABCA1, PDPN, TMEM132A
Column: 13059_2021_2340_MOESM8_ESM.xlsx-Foglio1-RIS_up-regulated_genes

Genes (232): PDLIM1, FEM1C, MICAL2, DENND5A, ASAP2, SMG6, FBN1, GBE1, CYTH4, COL6A3, SERPINB7, PFDN1, NRP2, CAV2, TRIO, ZBTB38, NOTCH2, TM4SF18, ADAM28, UQCC1, SMURF2, GNAI1, ZMIZ1, EGFR, PLAU, ABLIM3, LYRM1, TGFBI, ME3, RGS3, POU2F2, SEPTIN11, ARHGAP12, BCAR3, FMN2, MAPKAP1, AKR1E2, CACNA1A, CLEC3B, LMNA, ITGB1, NRP1, ABHD5, FAHD2A, CUBN, LTBP1, PDE4DIP, LRRC49, HECW2, SPATS2L, SMAP2, PRNP, ARHGAP18, NSMAF, ANTXR2, NR3C1, HERC4, ERRFI1, MAML2, USP3, RND3, HAPSTR1, SLC25A51, MED13L, MGLL, SGIP1, NKX2-6, HIPK2, DST, PPIF, BTD, ACTN4, ATXN1, RAB31, NT5E, FOXP1, KCNJ15, ZFP36L1, TMEM200A, TANC2, GALNT15, KCNMA1, KLF6, DCBLD1, PITPNC1, RIN2, SUSD1, CCR3, PPFIBP1, SOCS3, DCBLD2, SH3TC2, MBNL1, FMN1, CDK17, MMP13, CFAP20DC, S100A2, FRMD6, CDK6, HAO1, LPP, CORO1C, LDLR, PRDM8, SLC25A37, UBE2E1, SERINC3, TRIM43, DUSP1, FERMT2, SMAD3, ZBTB20, IRAK2, CXCL8, NFATC2, EML1, MED27, UACA, IRF2BP2, TNFSF18, FNDC3B, NIBAN2, JUN, E2F7, SIPA1L3, NTM, ITPRID2, CLMP, SLC4A7, DUSP5, MYO1E, CRADD, CTSB, ADAMTS6, MYOF, ADAMTS12, CDC42EP3, MYEOV, CADPS, ENSA, EXT1, TBX3, DGLUCY, LPXN, CDH13, CCDC171, CDC7, LAMA2, KRR1, RASSF6, CORO2B, FST, CD44, DPF3, SH2B3, MED15, NUDT4B, KBTBD8, GDF15, KIAA1217, SERPINE1, MRPL15, ARHGAP22, TNS3, ADAM19, SYNJ2, CDH2, ATG7, RAD51B, SPP2, PSD3, DLC1, SHC3, SSH1, ARHGAP26, SEC22B, ARSJ, CSF2, ZNF475, C11orf91, RARRES1, KRT23, BET1, AFAP1, NEDD4L, WWTR1, PRRX1, GSTO2, TNFRSF11B, CDCP1, VMP1, FRMD4A, CAPN2, RBMS1, PHLDA1, ATOX1, PTPN1, CSF1R, SRGAP1, ANKRD30A, ARID5B, CCDC50, COPS8, MACF1, TRIM55, ERGIC1, SHB, TGM2, ARHGAP24, ASB1, TMX3, KMT2E, PDGFC, PXN, BFSP1, LIF, RUNX1, MUSK, BPGM, MT2A, CBLB, EMP1, SERPINB2, MSR1, ETS1, POC1B, ST7, NOTCH2NLB, ANXA2, MRPL52, ITGA2
Column: 13059_2021_2340_MOESM5_ESM.xlsx-Foglio1-closest_ENSEMBL_gene
Caption: H3K27ac peaks modulated by HDAC4 can be found in 2**5**  Additional file 5: Supplementary Table S4/List of the 382 SES identified by ROSE algorithm in SK-LMS-1 HDAC4 depleted cells

Genes (231): ADAMTS12, MED13L, CORO1C, CAV2, EML1, PTPN1, KBTBD8, TMEM200A, CDH2, LYRM1, MED27, ANXA2, MMP13, CACNA1A, FMN2, NT5E, KMT2E, PHLDA1, LPP, SPP2, POU2F2, HAPSTR1, CYTH4, NIBAN2, RGS3, ANKRD30A, CDC42EP3, ARSJ, ADAMTS6, MYEOV, IRAK2, ITGB1, ADAM19, RIN2, PDLIM1, TNFRSF11B, PRNP, PRRX1, GBE1, SH3TC2, KCNMA1, LRRC49, TMX3, FAHD2A, ARID5B, ARHGAP18, FBN1, UQCC1, PPIF, ASAP2, EMP1, RAD51B, UACA, KLF6, ZMIZ1, CD44, TM4SF18, TANC2, ARHGAP24, RASSF6, FEM1C, PRDM8, FNDC3B, ZBTB38, ITPRID2, MICAL2, RUNX1, CDCP1, KRT23, HECW2, ATXN1, TBX3, SSH1, ERRFI1, DUSP1, SRGAP1, POC1B, ENSA, COPS8, SGIP1, CDH13, IRF2BP2, FOXP1, SLC25A37, CBLB, SLC4A7, BTD, PFDN1, BCAR3, SMURF2, LDLR, SERPINB2, FMN1, COL6A3, NEDD4L, C11orf91, CADPS, CLMP, FRMD4A, MUSK, SYNJ2, TNFSF18, SERPINB7, MED15, SMAP2, LMNA, CLEC3B, CORO2B, RARRES1, CSF2, PXN, NRP2, LAMA2, NOTCH2, MSR1, SUSD1, TNS3, NOTCH2NLB, ACTN4, NRP1, GALNT15, MYOF, CCR3, KCNJ15, USP3, JUN, ZBTB20, SOCS3, PDGFC, TRIO, FRMD6, CXCL8, WWTR1, DCBLD1, CDK17, ARHGAP22, AFAP1, SMAD3, GNAI1, LTBP1, ASB1, BPGM, BET1, FST, SEPTIN11, CTSB, KRR1, ARHGAP26, FERMT2, TGM2, SEC22B, RND3, SHB, VMP1, ABLIM3, MAML2, CCDC50, ARHGAP12, DENND5A, ITGA2, CCDC171, HERC4, MYO1E, RAB31, MT2A, DUSP5, ANTXR2, MBNL1, NTM, DLC1, RBMS1, HIPK2, TRIM43, ERGIC1, MAPKAP1, CAPN2, BFSP1, AKR1E2, ZFP36L1, MACF1, SLC25A51, ABHD5, NR3C1, SERINC3, SHC3, ME3, MRPL15, TRIM55, MGLL, KIAA1217, CSF1R, PSD3, S100A2, ATG7, CDC7, SH2B3, CRADD, MRPL52, PDE4DIP, NSMAF, PPFIBP1, NFATC2, DST, CUBN, SPATS2L, SMG6, ST7, DPF3, TGFBI, GDF15, GSTO2, EGFR, NKX2-6, NUDT4B, E2F7, CFAP20DC, ADAM28, UBE2E1, HAO1, LIF, ETS1, PLAU, DCBLD2, PITPNC1, LPXN, SERPINE1, CDK6, SIPA1L3, EXT1, ATOX1, DGLUCY
Column: 13059_2021_2340_MOESM5_ESM.xlsx-Foglio1-closest_GENE_SYMBOL
Caption: H3K27ac peaks modulated by HDAC4 can be found in 2**5**  Additional file 5: Supplementary Table S4/List of the 382 SES identified by ROSE algorithm in SK-LMS-1 HDAC4 depleted cells

Paper: PMC8108360
